Source: Rummagene, which extracts columns of genes from supplementary tables. Genes are given as human symbols even where the study used another organism, and not in the table's order.

Genes (2351): ABHD14B, ABI1, ABLIM1, ABRACL, ACADM, ACADVL, ACAP1, ACAP2, ACO2, ACP1, ACP5, ACTB, ACTG1, ACTR10, ACTR2, ACTR3, ACY3, ACYP2, ADA, ADAM28, ADGRE5, ADI1, ADK, ADORA2A, ADRM1, ADSL, AFF2, AFF3, AFF4, AGPAT5, AHCY, AHNAK, AHSA1, AIM2, AK2, AKAP13, AKIRIN1, AKIRIN2, AKR1A1, AKR1B1, ALDH2, ALDOA, ALG13, ALG3, ALG5, ALOX5, ALOX5AP, AMD1, AMFR, ANAPC11, ANAPC15, ANAPC5, ANKRD12, ANKRD13A, ANKRD28, ANKRD33B, ANKRD44, ANP32A, ANP32B, ANP32E, ANTKMT, ANXA11, ANXA2, ANXA5, ANXA6, AP1B1, AP1G2, AP2M1, AP2S1, APBB1IP, APH1A, APLP2, APOBEC3B, AQP3, AREG, ARF1, ARF5, ARF6, ARFGAP3, ARGLU1, ARHGAP15, ARHGAP17, ARHGAP24, ARHGAP25, ARHGAP4, ARHGAP9, ARHGDIA, ARHGDIB, ARHGEF1, ARHGEF7, ARID4B, ARID5A, ARID5B, ARL2BP, ARL4A, ARL6IP1, ARL6IP4, ARL6IP5, ARL8B, ARLN, ARPC1A, ARPC1B, ARPC2, ARPC3, ARPC4, ARPC5, ARPC5L, ARPP19, ARRDC1, ARRDC2, ARSA, ASAP1, ASPM, ATAD2, ATF3, ATF7IP, ATG12, ATG3, ATM, ATOX1, ATP1A1, ATP2A3, ATP2B1, ATP5F1A, ATP5F1B, ATP5F1C, ATP5F1D, ATP5F1E, ATP5IF1, ATP5MC1, ATP5MC2, ATP5MC3, ATP5ME, ATP5MF, ATP5MG, ATP5MJ, ATP5MK, ATP5PB, ATP5PD, ATP5PF, ATP6V0B, ATP6V0C, ATP6V0D1, ATP6V0E1, ATP6V1A, ATP6V1E1, ATP6V1F, ATP6V1G1, ATP6V1H, ATP8A1, ATRAID, ATXN10, AUP1, AURKAIP1, AURKB, AZIN1, B4GALT1, B4GALT3, B9D1, BACH1, BACH2, BAG2, BAG6, BAIAP2L1, BANF1, BANK1, BASP1, BAX, BAZ1A, BBX, BCAR3, BCAS2, BCAS4, BCKDK, BCL11A, BCL2, BCL2A1, BCL2L11, BCL2L12, BCL3, BCL6, BCL7A, BCL7B, BCLAF1, BECN1, BFSP2, BHLHE40, BHLHE41, BIK, BIRC3, BIRC5, BIRC6, BLCAP, BLK, BLNK, BLOC1S2, BLOC1S6, BNIP2, BNIP3L, BOLA3, BORCS5, BPNT1, BPTF, BRD2, BRD4, BRI3BP, BRK1, BRWD1, BSCL2, BSG, BST2, BTBD1, BTF3, BTG1, BTK, BUB1, BUB3, BUD23, BUD31, BZW1, C11orf24, C11orf58, C11orf98, C12orf75, C19orf53, C1D, C1QBP, C1orf162, C21orf91, CACYBP, CADM1, CALHM6, CALM1, CALM2, CALM3, CALR, CALU, CAMK1, CAMK1D, CAMK2D, CANX, CAP1, CAPG, CAPN1, CAPZA1, CAPZA2, CAPZB, CARHSP1, CASP3, CAST, CAT, CAV1, CBLB, CBX3, CBX5, CCAR1, CCDC12, CCDC124, CCDC126, CCDC138, CCDC167, CCDC50, CCDC6, CCDC69, CCDC88A, CCDC90B, CCNA2, CCNB1, CCNB1IP1, CCNB2, CCNC, CCND2, CCND3, CCNDBP1, CCNG1, CCNG2, CCNI, CCR6, CCR7, CCT2, CCT3, CCT4, CCT5, CCT6A, CCT7, CCT8, CD164, CD180, CD19, CD22, CD24, CD2AP, CD2BP2, CD320, CD37, CD38, CD40, CD44, CD47, CD48, CD52, CD53, CD55, CD59, CD63, CD69, CD70, CD72, CD74, CD79A, CD79B, CD81, CD82, CD83, CD86, CD99, CDC20, CDC25B, CDC37, CDC42, CDC42EP3, CDC42SE1, CDC42SE2, CDC6, CDC73, CDCA3, CDCA5, CDCA7, CDCA7L, CDK1, CDK13, CDK2AP2, CDK6, CDKN1A, CDKN2A, CDKN3, CDT1, CDV3, CELF1, CELF2, CEMIP2, CENPA, CENPE, CENPF, CENPM, CENPN, CENPU, CENPW, CEP128, CEP57, CERS4, CFL1, CFLAR, CGGBP1, CHCHD1, CHCHD2, CHCHD7, CHD1, CHD2, CHI3L2, CHIC2, CHID1, CHMP1B, CHMP2A, CHMP7, CHORDC1, CHPF, CHRAC1, CHST12, CHST2, CHTF8, CHURC1, CIAO2A, CIAO2B, CIB1, CIBAR2, CIRBP, CISD2, CITED2, CKAP4, CKLF, CKS1B, CKS2, CLEC17A, CLEC2B, CLEC2D, CLIC1, CLIC4, CLINT1, CLN6, CLPP, CLPTM1L, CLSPN, CLTA, CLTC, CMC2, CMTM6, CNBP, CNIH1, CNN2, CNOT2, CNOT7, CNPPD1, CNPY3, CNTRL, COA3, COBLL1, COL19A1, COL9A3, COMMD1, COMMD4, COMMD6, COMMD7, COMMD8, COPB2, COPE, COPG1, COPS3, COPS9, COPZ1, CORO1A, COTL1, COX11, COX16, COX17, COX4I1, COX5A, COX5B, COX6A1, COX6B1, COX6C, COX7A2, COX7A2L, COX7B, COX7C, COX8A, COXFA4, CPEB4, CPNE3, CPNE5, CPSF6, CR2, CREB1, CREB3L2, CRELD2, CREM, CRIP1, CS, CSK, CSNK1A1, CSNK1D, CSNK2B, CSRNP1, CSRP1, CSTB, CTNNB1, CTSA, CTSD, CTSH, CTSS, CUL3, CUTA, CUX1, CXCR4, CXCR5, CYB561A3, CYB5B, CYB5R3, CYBB, CYC1, CYCS, CYFIP2, CYRIA, CYRIB, CYSTM1, CYTH1, CYTIP, DAAM1, DAD1, DAPP1, DARS1, DAZAP1, DAZAP2, DBI, DBNL, DCAF12, DCAF7, DCK, DCP2, DCPS, DCTN2, DCTN3, DCTPP1, DCUN1D1, DCXR, DDAH2, DDB1, DDOST, DDT, DDX17, DDX21, DDX24, DDX27, DDX39A, DDX3X, DDX5, DDX50, DDX54, DDX6, DEF8, DEGS1, DEK, DERL1, DERL3, DESI1, DESI2, DGKD, DGUOK, DHFR, DIAPH3, DMAC1, DMD, DMTF1, DMXL1, DNAAF1, DNAJA1, DNAJB1, DNAJB11, DNAJB2, DNAJB6, DNAJB9, DNAJC1, DNAJC10, DNAJC15, DNAJC3, DNAJC7, DNAJC8, DNAJC9, DNMT1, DNTTIP2, DOCK2, DOCK8, DPH7, DPM2, DPM3, DR1, DRAM2, DRAP1, DSTN, DTYMK, DUSP1, DUSP10, DUSP2, DUSP4, DUSP5, DUT, DYNC2I2, DYNLL1, E2F5, EAF2, EBF1, EBNA1BP2, EBP, EBPL, EDEM1, EDEM2, EDF1, EEF1A1, EEF1B2, EEF1D, EEF1E1, EEF1G, EEF2, EEIG1, EEPD1, EGLN2, EHD1, EHMT1, EIF1, EIF1B, EIF2A, EIF2AK3, EIF2B1, EIF2S2, EIF2S3, EIF3A, EIF3D, EIF3E, EIF3F, EIF3G, EIF3H, EIF3I, EIF3K, EIF3L, EIF3M, EIF4A2, EIF4A3, EIF4B, EIF4E2, EIF4G1, EIF4G2, EIF4H, EIF5, EIF5A, EIF6, ELAVL1, ELF1, ELL2, ELL3, ELMO1, ELOB, ELOC, ELOVL5, EMB, EMC4, EMC6, EMC7, EMD, EML4, EMP3, ENO1, ENOPH1, ENSA, ENY2, EPC1, EPN1, EPS15, EPS15L1, EPSTI1, ERGIC3, ERH, ERLEC1, ERN1, ERP44, ESD, ETF1, ETFA, ETFB, ETS1, EVI2B, EVL, EWSR1, EXOSC4, EXOSC8, EYA3, EZH2, EZR, FABP5, FAM107B, FAM13B, FAM174C, FAM3C, FAM76B, FANCA, FAU, FBL, FBXO30, FBXW7, FCER2, FCMR, FCRL1, FCRL3, FCRL5, FCRLA, FDFT1, FDPS, FDX1, FEN1, FERMT3, FGD2, FGD6, FH, FIBP, FIS1, FKBP11, FKBP1A, FKBP2, FKBP3, FKBP4, FKBP5, FLI1, FLNA, FMNL1, FNBP1, FNBP4, FNDC3A, FNDC3B, FNTA, FOS, FOSB, FOXN3, FOXP1, FOXRED1, FTH1, FTSJ1, FUCA2, FUS, FXN, FXR1, FXYD5, FYTTD1, G3BP1, G3BP2, GABARAPL2, GADD45A, GADD45B, GADD45GIP1, GAPDH, GAS6, GCA, GCC2, GCH1, GCHFR, GCSAM, GCSH, GDI2, GFOD1, GGA2, GGCT, GGH, GHITM, GID8, GINS2, GIT2, GK, GLIPR1, GLRX, GLRX3, GLRX5, GLS, GLUL, GMDS, GMFB, GMFG, GMNN, GMPPA, GMPPB, GNA13, GNAI2, GNAI3, GNAS, GNB1, GNB2, GNB5, GNG10, GNG2, GNG5, GOT1, GOT2, GPAA1, GPBP1, GPR132, GPR137B, GPR18, GPR183, GPSM3, GPX4, GRB2, GRHPR, GRSF1, GSN, GSPT1, GSTK1, GSTP1, GTF2A2, GTF2B, GTF2E2, GTF2I, GTF3A, GTF3C6, GTSE1, GUK1, GUSB, GYPC, H1-10, H1-2, H1-3, H1-4, H1-5, H2AC11, H2AC12, H2AC13, H2AC14, H2AC16, H2AC17, H2AC19, H2AC6, H2AC8, H2AJ, H2AX, H2AZ1, H2AZ2, H2BC11, H2BC12, H2BC9, H3-3A, H3C12, H3C2, H3C3, H3C8, H4C3, HADHA, HADHB, HAX1, HCLS1, HCST, HDAC1, HDAC7, HDDC2, HDLBP, HELLS, HELZ, HERC4, HHEX, HIF1A, HIGD2A, HINT1, HINT2, HLA-A, HLA-B, HLA-DMA, HLA-DMB, HLA-DOA, HLA-DOB, HLA-DPA1, HLA-DPB1, HLA-DQA1, HLA-DQA2, HLA-DQB1, HLA-DRA, HLA-DRB1, HLA-DRB5, HLA-E, HLA-F, HM13, HMBS, HMCES, HMGA1, HMGB1, HMGB2, HMGB3, HMGN1, HMGN2, HMGN3, HNRNPA0, HNRNPA1, HNRNPA2B1, HNRNPA3, HNRNPAB, HNRNPC, HNRNPD, HNRNPDL, HNRNPF, HNRNPH1, HNRNPH3, HNRNPK, HNRNPL, HNRNPM, HNRNPR, HNRNPU, HNRNPUL1, HOPX, HPS1, HRK, HS2ST1, HSBP1, HSD17B10, HSD17B12, HSF1, HSP90AB1, HSP90B1, HSPA1A, HSPA1B, HSPA4, HSPA5, HSPA6, HSPA8, HSPA9, HSPB1, HSPD1, HSPE1, HSPH1, HTR3A, HVCN1, HYOU1, IAH1, ICAM2, ID3, IDH2, IDH3B, IDI1, IDS, IER2, IER3IP1, IFI27L1, IFI35, IFI6, IFITM2, IFNAR2, IFNGR2, IFNLR1, IFT25, IFT57, IGBP1, IGLL5, IKBIP, IKBKE, IL16, IL21R, IL27RA, IL2RG, IL4R, ILF3, ILK, IMP4, IMPDH2, INPP5D, INPP5F, INSIG1, INTS11, IQGAP1, IRAG2, IRF2BP2, IRF8, ISG20, ISOC2, ITGA4, ITGA6, ITGAE, ITGB1, ITGB2, ITM2B, ITM2C, ITPA, ITSN2, IVNS1ABP, JAK1, JCHAIN, JMJD1C, JPT1, JSRP1, JTB, JUN, JUNB, JUND, KAT6B, KATNAL1, KBTBD8, KCNK6, KDELR1, KDELR2, KDM4B, KDM5A, KDM6B, KGD4, KHDRBS1, KIF22, KIF2A, KIF5B, KIFC1, KLF10, KLF13, KLF2, KLF3, KLF6, KLHL24, KLHL5, KLHL6, KMO, KMT2A, KMT2E, KPNA2, KPNB1, KRAS, KRTCAP2, KTN1, KYNU, LAGE3, LAMTOR1, LAMTOR2, LAMTOR3, LAMTOR5, LAP3, LAPTM4A, LAPTM5, LASP1, LAT2, LBH, LBR, LCK, LCP1, LDHA, LDHB, LDLRAD4, LEPROTL1, LGALS1, LGALS9, LGMN, LILRB1, LIMD2, LIME1, LIMS1, LITAF, LMAN1, LMAN2, LMNA, LMNB1, LMO2, LNPEP, LPCAT1, LPIN1, LPP, LPXN, LRCH1, LRCH3, LRP10, LRPAP1, LRR1, LRRC59, LRRFIP1, LSM10, LSM14A, LSM2, LSM3, LSM4, LSM5, LSM6, LSM7, LSM8, LSP1, LTA4H, LTAP1, LTB, LY6E, LY75, LY86, LY9, LY96, LYN, LYPLA1, LYPLAL1, LYRM4, LYSMD2, LYST, M6PR, MACROH2A1, MAD2L1, MAD2L2, MAF1, MAGOH, MAN1A1, MANBA, MANF, MAP1LC3B, MAP1S, MAP2K1, MAP2K3, MAP3K8, MAP4K1, MAP4K2, MAP4K4, MAPK1IP1L, MAPRE1, MAPRE2, MARCKS, MARCKSL1, MAT2A, MBD4, MBNL1, MBNL2, MBP, MCL1, MCM3, MCM5, MCM7, MCOLN2, MCRIP1, MCTP2, MCTS1, MCUB, MCUR1, MDFIC, MDH1, MDH2, MDM4, MECP2, MED10, MED28, MED30, MEF2A, MEF2B, MEF2C, MEI1, MESD, METAP2, METTL21A, METTL26, MFAP1, MFHAS1, MGAT1, MGMT, MICAL3, MICOS10, MICU2, MIDN, MIEN1, MIF, MIOS, MIS18BP1, MKI67, MKNK2, MLEC, MLF2, MMADHC, MME, MOB1A, MOB1B, MOB3A, MOB4, MORF4L1, MPC1, MPC2, MPLKIP, MPST, MRPL11, MRPL13, MRPL14, MRPL15, MRPL16, MRPL17, MRPL18, MRPL20, MRPL21, MRPL22, MRPL27, MRPL28, MRPL34, MRPL36, MRPL37, MRPL38, MRPL4, MRPL40, MRPL41, MRPL43, MRPL47, MRPL51, MRPL52, MRPL55, MRPL57, MRPL9, MRPS11, MRPS12, MRPS14, MRPS15, MRPS16, MRPS18C, MRPS21, MRPS24, MRPS33, MRPS34, MRPS5, MRPS6, MRPS7, MS4A1, MSH6, MSI2, MSL2, MSN, MT-ATP6, MT-ATP8, MT-CO1, MT-CO3, MT-CYB, MT-ND1, MT-ND2, MT-ND3, MT-ND4, MT-ND4L, MT2A, MTCH1, MTCH2, MTDH, MTF2, MTHFD2, MTHFS, MTMR14, MTPN, MTSS1, MX1, MYADM, MYBL1, MYBL2, MYC, MYCBP, MYCBP2, MYDGF, MYH9, MYL12A, MYL12B, MYL6, MYL6B, MYO1E, MYO9A, MZB1, MZT1, MZT2A, MZT2B, N4BP2L2, NAA10, NAA38, NAA50, NACA, NAMPT, NANS, NAP1L1, NAP1L4, NASP, NBEAL1, NCAPG, NCAPH, NCF1, NCK1, NCKAP1L, NCLN, NCOA3, NCOA7, NCOR1, NCOR2, NCR3, NDUFA1, NDUFA10, NDUFA11, NDUFA12, NDUFA13, NDUFA2, NDUFA3, NDUFA6, NDUFA7, NDUFA8, NDUFAB1, NDUFAF3, NDUFAF8, NDUFB1, NDUFB10, NDUFB11, NDUFB2, NDUFB3, NDUFB4, NDUFB5, NDUFB6, NDUFB7, NDUFB9, NDUFC1, NDUFS3, NDUFS5, NDUFS6, NDUFS7, NDUFS8, NDUFV1, NDUFV2, NEDD8, NEIL1, NEK6, NELFE, NET1, NFAT5, NFATC1, NFE2L2, NFKB1, NFKB2, NFKBIA, NFKBID, NFYC, NGLY1, NHERF1, NHP2, NIBAN1, NIBAN3, NIN, NIP7, NKTR, NME1, NME2, NOA1, NOL7, NONO, NOP10, NOP53, NOP58, NOPCHAP1, NPAT, NPC2, NPM1, NR1H2, NR3C1, NR4A1, NR4A2, NR4A3, NRROS, NSA2, NSD3, NSMCE1, NSMCE3, NUBP1, NUBP2, NUCB1, NUCB2, NUCKS1, NUCLEOLIN, NUDC, NUDT1, NUDT21, NUDT5, NUF2, NUGGC, NUSAP1, NUTF2, NXPE3, NXT1, OAZ1, OCIAD2, ODC1, OFD1, OGA, OGG1, OLA1, ORAI2, ORC6, OSBPL8, OSER1, OST4, OSTC, OSTF1, OTUB1, OTULIN, P2RX5, P2RY10, P2RY8, P4HB, PA2G4, PABPC1, PACS1, PAF1, PAFAH1B1, PAFAH1B3, PAG1, PAICS, PAIP2, PAK2, PANK2, PAPOLA, PARK7, PARN, PARP1, PARP14, PARP15, PAX5, PCBP1, PCBP2, PCED1B, PCLAF, PCM1, PCMT1, PCNA, PCNP, PDAP1, PDCD10, PDCD2, PDCD4, PDCD5, PDCD6, PDCD6IP, PDE4B, PDE4D, PDE7A, PDGFD, PDHB, PDIA3, PDIA4, PDIA6, PDK1, PDLIM1, PDLIM2, PDXK, PEA15, PEBP1, PECAM1, PEG10, PER1, PET100, PEX5, PFDN2, PFDN4, PFDN5, PFKFB3, PFKL, PFN1, PGAM1, PGK1, PGLS, PGP, PHACTR1, PHB1, PHB2, PHF1, PHF19, PHF20, PHF6, PHGDH, PHPT1, PHTF2, PIK3AP1, PIK3CG, PIK3IP1, PIKFYVE, PIM1, PIM2, PIM3, PIN1, PIP4K2A, PITPNC1, PKIG, PKM, PKMYT1, PLAC8, PLCG2, PLD3, PLD4, PLEK, PLEKHA2, PLEKHF2, PLEKHG1, PLEKHJ1, PLIN2, PLIN3, PLK1, PLP2, PLPP5, PM20D2, PMAIP1, PMPCB, PMVK, PNISR, PNKD, PNN, PNPLA8, PNRC1, PNRC2, POLD2, POLD4, POLDIP2, POLR1D, POLR1F, POLR2A, POLR2E, POLR2F, POLR2G, POLR2H, POLR2I, POLR2J, POLR2L, POMP, POP5, POP7, POU2AF1, POU2F2, PPA1, PPDPF, PPHLN1, PPIA, PPIB, PPIG, PPIH, PPM1G, PPP1CA, PPP1CB, PPP1CC, PPP1R11, PPP1R12A, PPP1R16B, PPP1R18, PPP1R2, PPP1R7, PPP2CA, PPP2R1A, PPP2R2A, PPP2R5C, PPP3CC, PPP4C, PPP4R2, PPP6C, PRAG1, PRC1, PRDM1, PRDM2, PRDX1, PRDX2, PRDX3, PRDX4, PRDX5, PRDX6, PREB, PRELID1, PRKAR1A, PRKCB, PRKCD, PRKCSH, PRKD3, PRKDC, PRKRA, PRMT1, PRNP, PRPF38A, PRPF40A, PRPSAP2, PRR13, PRRC2C, PRRG4, PSAP, PSIP1, PSMA2, PSMA3, PSMA4, PSMA5, PSMA6, PSMA7, PSMB1, PSMB10, PSMB2, PSMB3, PSMB4, PSMB5, PSMB6, PSMB7, PSMB8, PSMB9, PSMC3, PSMC5, PSMD13, PSMD14, PSMD2, PSMD3, PSMD4, PSMD6, PSMD7, PSMD8, PSMD9, PSME2, PSMG2, PSPC1, PTBP1, PTDSS1, PTEN, PTGES3, PTK2, PTK2B, PTMA, PTP4A1, PTP4A2, PTP4A3, PTPN1, PTPN18, PTPN6, PTPRC, PTPRCAP, PTRHD1, PTS, PTTG1, PUF60, PXK, PYCR1, QPCT, R3HDM4, RAB10, RAB11A, RAB11FIP1, RAB14, RAB1B, RAB30, RAB31, RAB3GAP1, RAB3GAP2, RAB4A, RAB5C, RAB5IF, RAB7A, RAB8B, RABAC1, RABEP1, RABGAP1, RABGAP1L, RABGEF1, RAC1, RAC2, RACK1, RAD17, RAD21, RAD23A, RAD23B, RAD51AP1, RAD51C, RAD9A, RALA, RALGPS2, RALY, RAMAC, RAN, RANBP1, RANBP2, RAP1A, RAP1B, RAPGEF5, RARA, RASGEF1B, RASGRP2, RASGRP3, RASL11A, RASSF5, RASSF6, RB1, RBBP4, RBBP7, RBBP8, RBIS, RBKS, RBM17, RBM22, RBM23, RBM25, RBM3, RBM38, RBM39, RBM4, RBM42, RBM6, RBM8A, RBMX, RBX1, RC3H2, RCSD1, REEP5, REL, RELB, RER1, RESF1, REXO2, RFC1, RFC2, RFC4, RFTN1, RFXANK, RGS1, RGS10, RGS13, RGS16, RGS19, RGS2, RHOA, RHOF, RHOG, RHOH, RILPL2, RIOK3, RIPK2, RIPOR2, RMI2, RNASE6, RNASEH2A, RNASEH2C, RNASET2, RNF10, RNF121, RNF138, RNF144B, RNF19A, RNF41, RNPS1, RO60, ROCK1, ROMO1, RPA1, RPA3, RPAIN, RPAP3, RPIA, RPL10, RPL10A, RPL11, RPL12, RPL13, RPL13A, RPL14, RPL15, RPL17, RPL18, RPL18A, RPL19, RPL21, RPL22, RPL22L1, RPL23, RPL23A, RPL24, RPL26, RPL26L1, RPL27, RPL27A, RPL28, RPL29, RPL3, RPL30, RPL31, RPL32, RPL34, RPL35, RPL35A, RPL36, RPL36A, RPL37, RPL37A, RPL38, RPL39, RPL39L, RPL4, RPL41, RPL5, RPL6, RPL7, RPL7A, RPL8, RPL9, RPLP2, RPN1, RPN2, RPRD1B, RPS10, RPS11, RPS12, RPS13, RPS14, RPS15, RPS15A, RPS16, RPS17, RPS18, RPS19, RPS19BP1, RPS2, RPS20, RPS21, RPS23, RPS24, RPS25, RPS26, RPS27, RPS27A, RPS27L, RPS28, RPS29, RPS3, RPS3A, RPS4X, RPS4Y1, RPS5, RPS6, RPS6KB2, RPS7, RPS8, RPS9, RPSA, RRAGA, RRAGC, RRAS2, RRBP1, RRM2, RRM2B, RRP7A, RSL1D1, RSL24D1, RSRC2, RSRP1, RSU1, RTF2, RTN3, RTRAF, RUBCNL, RUNX3, RUVBL2, RWDD1, S100A10, S100A11, S100A4, S100A6, S1PR1, S1PR2, SAE1, SAMSN1, SAP18, SAR1B, SARAF, SARNP, SASH3, SAT1, SATB1, SBDS, SC5D, SCAF11, SCAF4, SCAND1, SCARB1, SCIMP, SCP2, SCPEP1, SDC1, SDCBP, SDF2L1, SDF4, SDHB, SDHC, SDHD, SEC11A, SEC11C, SEC13, SEC14L1, SEC24A, SEC24D, SEC61A1, SEC61B, SEC61G, SEC63, SEL1L, SEL1L3, SELENOH, SELENOM, SELENOS, SELENOT, SELENOW, SELL, SELPLG, SEMA4A, SEMA7A, SEPHS2, SERBP1, SERF2, SERPINB1, SERPINB9, SERTAD1, SESN3, SET, SETDB2, SF1, SF3A1, SF3A2, SF3B1, SF3B2, SF3B5, SF3B6, SFPQ, SFT2D1, SGK1, SGPP1, SH3BGRL, SH3BGRL3, SH3BP5, SH3KBP1, SH3TC1, SHCBP1, SHKBP1, SHMT2, SHOC2, SIAH2, SIDT1, SIL1, SINHCAF, SIT1, SIVA1, SKA2, SKAP2, SKIL, SKP1, SLAIN2, SLAMF1, SLAMF7, SLBP, SLC15A4, SLC16A3, SLC17A9, SLC1A1, SLC25A3, SLC25A33, SLC25A39, SLC25A4, SLC25A5, SLC25A6, SLC2A3, SLC2A5, SLC30A4, SLC30A5, SLC35B1, SLC38A1, SLC38A10, SLC38A5, SLC39A7, SLC44A1, SLC44A2, SLC49A4, SLC52A2, SLC5A3, SLC7A5, SLIRP, SLTM, SMAP2, SMARCA4, SMARCB1, SMARCC1, SMC2, SMC3, SMC4, SMC5, SMCHD1, SMDT1, SMG1, SMIM14, SMIM20, SMPDL3B, SMS, SNAP23, SND1, SNF8, SNN, SNRNP25, SNRNP70, SNRPA, SNRPA1, SNRPB, SNRPB2, SNRPC, SNRPD1, SNRPD2, SNRPD3, SNRPE, SNRPF, SNRPG, SNU13, SNX1, SNX17, SNX2, SNX29, SNX3, SNX5, SNX8, SNX9, SOCS1, SOD1, SON, SORL1, SP100, SP110, SP140, SPAG4, SPAG5, SPATS2, SPC25, SPCS1, SPCS2, SPCS3, SPI1, SPIB, SPOCK2, SPRING1, SPTAN1, SPTSSA, SRA1, SRD5A1, SREBF2, SRGN, SRI, SRM, SRP14, SRP72, SRP9, SRPRA, SRPRB, SRRM1, SRSF1, SRSF10, SRSF11, SRSF2, SRSF3, SRSF5, SRSF7, SRSF9, SS18, SS18L2, SSB, SSBP1, SSBP2, SSH2, SSNA1, SSR1, SSR2, SSR3, SSR4, SSRP1, ST13, ST14, ST3GAL1, ST6GAL1, ST6GALNAC4, ST8SIA4, STAG3, STAP1, STARD7, STAT3, STAT6, STIM2, STIP1, STK17A, STK17B, STK4, STK40, STMN1, STMP1, STOML2, STRAP, STRBP, STT3A, STX12, STX5, STX7, SUB1, SUGCT, SUGT1, SUMO1, SUMO2, SUPT4H1, SURF4, SUSD3, SWAP70, SYAP1, SYBU, SYF2, SYK, SYNCRIP, SYNE1, SYNE2, SYNGR2, SYPL1, SYS1, SYT11, SYVN1, TACC1, TADA3, TAF15, TAF1D, TAF7, TAF9, TAGLN2, TALDO1, TANK, TAP1, TBC1D1, TBCA, TBCB, TBPL1, TCEA1, TCF19, TCF4, TCL1A, TCP1, TEC, TECR, TENT5C, TERF2, TERF2IP, TFDP1, TGFB1, TGFBR2, TGIF1, THOC2, THOC3, THOC7, THRAP3, TIAL1, TIFA, TIMCC, TIMM10, TIMM13, TIMM17A, TIMM17B, TIMM8B, TIMP1, TIPARP, TIPRL, TK1, TKT, TLE5, TMA7, TMBIM1, TMC6, TMED10, TMED2, TMED3, TMED8, TMED9, TMEM106C, TMEM123, TMEM131, TMEM131L, TMEM147, TMEM154, TMEM156, TMEM160, TMEM165, TMEM167A, TMEM183A, TMEM208, TMEM243, TMEM256, TMEM258, TMEM50A, TMEM59, TMF1, TMPO, TMSB10, TMSB4X, TMUB1, TMX1, TNF, TNFRSF13B, TNFRSF13C, TNFRSF14, TNFRSF17, TNFRSF1B, TNIP1, TNIP2, TNRC6B, TOMM20, TOMM22, TOMM40, TOMM5, TOMM7, TOP1, TOP2A, TOR3A, TOX, TP53INP1, TPD52, TPGS2, TPI1, TPM3, TPM4, TPRKB, TPST2, TPT1, TPX2, TRA2A, TRA2B, TRAF4, TRAF7, TRAM1, TRAPPC1, TRAPPC2L, TRIB1, TRIM22, TRIM38, TRIP13, TRIR, TROAP, TSG101, TSLIG1, TSPAN13, TSPO, TSTD1, TTC3, TUBA1A, TUBA1B, TUBA1C, TUBA4A, TUBB, TUBB2A, TUBB3, TUBB4B, TUBG1, TUFM, TUT7, TWF2, TXN, TXN2, TXNDC11, TXNDC15, TXNDC17, TXNDC5, TXNIP, TXNL1, TXNL4A, TXNRD1, TYMS, U2AF1, U2AF2, UBA1, UBA2, UBA5, UBA52, UBAC2, UBALD1, UBAP1, UBAP2, UBB, UBE2A, UBE2B, UBE2C, UBE2D2, UBE2D3, UBE2E1, UBE2E2, UBE2G1, UBE2H, UBE2I, UBE2J1, UBE2K, UBE2L3, UBE2N, UBE2R2, UBE2S, UBE2T, UBE2V1, UBE2V2, UBE3A, UBL5, UBL7, UBQLN1, UBR5, UBR7, UBXN1, UCHL1, UCHL5, UCP2, UFD1, UGCG, UGP2, UHRF2, UIMC1, UQCC2, UQCR10, UQCR11, UQCRB, UQCRC1, UQCRC2, UQCRFS1, UQCRH, UQCRQ, URM1, USP1, USP11, USP12, USP22, USP34, USP36, USP48, USP53, USP6NL, USP7, UTRN, UVRAG, UXT, VAMP8, VAPA, VASP, VCPKMT, VDAC1, VDAC2, VDAC3, VEZT, VGLL4, VHL, VIM, VMA22, VNN2, VOPP1, VPREB3, VPS28, VPS29, VPS37B, VSIR, WAC, WAPL, WAS, WASF2, WASHC4, WBP2, WDR1, WDR18, WDR74, WDR77, WDR83OS, WIPF1, WIPI1, WSB1, WTAP, XBP1, XKR6, XPNPEP1, XPO1, XRCC5, XRCC6, YBX1, YBX3, YIF1A, YIF1B, YPEL5, YWHAB, YWHAE, YWHAH, YWHAQ, YWHAZ, YY1, ZBP1, ZBTB20, ZBTB38, ZC3H12A, ZC3H15, ZC3HAV1, ZCCHC10, ZCCHC7, ZCRB1, ZDHHC12, ZFAND3, ZFAND4, ZFAND6, ZFP36, ZFP36L1, ZFP36L2, ZNF106, ZNF207, ZNF24, ZNF296, ZNF318, ZNF331, ZNF428, ZNF580, ZNF581, ZNF593, ZNF608, ZNF706, ZNG1A, ZNG1E, ZNHIT1, ZNRD2, ZWINT, ZYX
Column: 13293_2024_598_MOESM9_ESM.xlsx-S11_B_celltype_marker_gene-gene

Genes (36): ARL4A, BCL3, CACYBP, CD27, CLEC2B, CRIP1, DDO, DDX3Y, EIF1AY, EIF2S3, FOS, FOSB, GLA, HLA-DQA2, HSPA1A, HSPH1, KLF6, LHPP, LMNA, LOC102724971, LYN, MYADM, PPP1R15A, PRRG4, PTP4A1, RNGTT, RPS4Y1, SASH3, STIP1, SYTL2, TAGLN2, TRIR, TUBA1A, UBA1, UTY, YPEL5
Column: 13293_2024_598_MOESM9_ESM.xlsx-S12_B_celltype_sex_DEGs-gene

Genes (1327): ABHD12, ABHD2, ABHD3, ABI3, ABLIM1, ABRACL, ACAA2, ACAT2, ACD, ACOT7, ACP1, ACP5, ACTB, ACTG1, ACTL6A, ACYP1, ADAM10, ADAM8, ADGRE5, ADGRG1, ADRM1, AFAP1L2, AGPAT5, AGTRAP, AHCY, AHI1, AHNAK, AHR, AHSA1, AKAP13, AKIP1, AKNA, AKR1B1, AKR7A2, ALDOA, ALKBH7, ALOX5AP, ANAPC11, ANKRD37, ANLN, ANP32B, ANP32E, ANXA2, ANXA5, AOAH, AP1M1, AP1S1, AP2S1, APEX1, APMAP, APOBEC3B, APOBEC3C, APOBEC3G, APP, ARAP2, AREG, ARHGAP11A, ARHGAP11B, ARHGAP9, ARHGDIA, ARID4B, ARL4C, ARL6IP1, ARL6IP4, ARL6IP5, ARL6IP6, ARPC1B, ARPC2, ARPC5, ARPC5L, ARRB2, ASF1B, ASPM, ATAD2, ATAD5, ATF3, ATM, ATP10D, ATP1B3, ATP2B1, ATP5F1D, ATP5IF1, ATP5MC1, ATP5MC3, ATP5MF, ATP5PD, ATP5PF, ATP6V0E2, ATP8A1, AURKA, AURKB, AUTS2, AZIN1, B3GNT7, B4GALT1, BACH2, BAG3, BANF1, BARD1, BATF, BAZ1B, BCAP29, BCL2, BCL2A1, BCL2L11, BCL2L12, BEX2, BEX4, BHLHE40, BIN1, BIRC5, BLM, BLOC1S1, BOLA3, BRCA1, BRCA2, BRI3BP, BRK1, BTF3, BTG1, BTG3, BUB1, BUB3, C12orf75, C1orf162, C1orf35, C21orf58, CACYBP, CALM2, CALM3, CAMK1, CAPG, CAPN2, CARHSP1, CASP8AP2, CAST, CAT, CBLB, CBX1, CBX3, CBX5, CCDC167, CCDC28B, CCDC34, CCDC85B, CCL3, CCL3L3, CCL4, CCL4L2, CCL5, CCNA2, CCNB1, CCNB2, CCND2, CCND3, CCR7, CCSER2, CCT4, CD151, CD2, CD244, CD247, CD300A, CD320, CD38, CD3E, CD44, CD48, CD52, CD55, CD59, CD63, CD69, CD7, CD74, CD83, CD9, CDC20, CDC25B, CDC42EP3, CDC45, CDC6, CDCA2, CDCA3, CDCA4, CDCA5, CDCA7, CDCA7L, CDCA8, CDK1, CDK2, CDK2AP2, CDK4, CDK6, CDKN1A, CDKN1B, CDKN2A, CDKN2C, CDKN2D, CDKN3, CDT1, CEMIP2, CENPA, CENPE, CENPF, CENPH, CENPK, CENPM, CENPN, CENPP, CENPU, CENPW, CEP152, CEP55, CEP57, CFL1, CGAS, CHAF1A, CHAF1B, CHCHD2, CHEK1, CHMP1B, CHORDC1, CHST12, CHTF18, CIAO2A, CIB1, CIP2A, CISD3, CITED2, CKAP2, CKAP2L, CKAP5, CKLF, CKS1B, CKS2, CLDND1, CLEC2B, CLIC1, CLIC3, CLK1, CLN6, CLNK, CLSPN, CLTA, CMC1, CMC2, CNIH1, CNOT2, CNOT6L, CNPY3, CNTRL, COA3, COMMD4, COPS3, CORO1A, COTL1, COX17, COX5A, COX6A1, COX6C, COX8A, COXFA4, CPAP, CRIP1, CRTAM, CSF1, CSF2, CSNK2B, CSRP1, CST7, CSTB, CTLA4, CTNNAL1, CTPS1, CTSA, CTSC, CTSD, CTSW, CXCR4, CXCR6, CYB5B, CYBA, CYC1, CYTIP, DAPK2, DAZAP1, DBI, DCK, DCTN3, DCTPP1, DCXR, DDB2, DDIT3, DDX11, DDX24, DDX39A, DEDD2, DEK, DENND4A, DEPDC1B, DGCR6L, DHFR, DHRS4L2, DIAPH3, DLGAP5, DNAJA1, DNAJA4, DNAJB1, DNAJB4, DNAJB6, DNAJC8, DNAJC9, DNMT1, DOK2, DONSON, DPM2, DRAXIN, DSCC1, DSN1, DTL, DTYMK, DUSP1, DUSP10, DUSP2, DUT, DYNC2I2, DYNLL1, E2F1, E2F7, EBP, ECT2, EEF1A1, EEF1B2, EEF1G, EEF2, EIF2S2, EIF3E, EIF3L, EIF4A2, EIF4B, EIF4EBP1, ELAVL1, ELL2, ELOC, EML4, EMP3, ENO1, ENTPD1, ERH, ERP29, ESCO2, EVL, EXOSC8, EXOSC9, EZH2, EZR, FABP5, FAM111A, FAM111B, FAM133B, FAM177A1, FAM3C, FANCD2, FANCG, FANCI, FASLG, FBXL5, FBXO34, FBXO5, FDPS, FEN1, FES, FH, FIBP, FKBP11, FKBP1A, FKBP3, FKBP4, FN3KRP, FOS, FOSB, FOSL2, FOXM1, FOXP1, FTH1, FTL, FUCA1, FXYD5, FXYD7, FYN, G3BP2, GABARAPL1, GALNT2, GAPDH, GBP3, GBP5, GEM, GGCT, GGH, GINS2, GINS4, GLIPR1, GLO1, GLRX, GLRX3, GMNN, GMPS, GNA15, GNAI2, GNG2, GNG5, GNGT2, GNLY, GOLIM4, GPAA1, GPCPD1, GPN1, GPR183, GPR25, GPR65, GPR68, GPRIN3, GPX4, GSN, GSS, GSTO1, GSTP1, GTSE1, GUSB, GZMA, GZMB, GZMH, GZMK, GZMM, H1-10, H1-2, H1-3, H1-4, H1-5, H2AC11, H2AC12, H2AC13, H2AC14, H2AC16, H2AC17, H2AC20, H2AC25, H2AC6, H2AX, H2AZ1, H2AZ2, H2BC11, H2BC9, H3-3A, H3C2, H3C3, H4C3, HACD3, HADH, HAGH, HAUS1, HAUS4, HAUS8, HCFC1R1, HCST, HELLS, HELZ, HERPUD1, HIBCH, HIF1A, HINT1, HINT2, HIRIP3, HJURP, HLA-DMA, HLA-DPA1, HLA-DPB1, HLA-DQA1, HLA-DQB1, HLA-DRA, HLA-DRB1, HLA-DRB5, HMGA1, HMGB1, HMGB2, HMGB3, HMGN1, HMGN2, HMGN3, HMGXB4, HMMR, HMOX1, HNRNPA0, HNRNPA1, HNRNPA2B1, HNRNPA3, HNRNPAB, HNRNPD, HNRNPF, HNRNPR, HP1BP3, HPGD, HPRT1, HSD17B7, HSP90AA1, HSP90AB1, HSPA1A, HSPA1B, HSPA4, HSPA6, HSPA8, HSPB1, HSPD1, HSPE1, HSPH1, HTATSF1, HYCC1, IAH1, ICMT, ID2, ID3, IDH2, IER3, IER3IP1, IER5, IFI16, IFI27L1, IFI27L2, IFITM1, IFITM2, IFITM3, IFNG, IFNGR1, IFT25, IGFBP4, IGFBP7, IKZF3, IL12RB2, IL21R, IL2RB, IL32, IL7R, ILF2, ILF3, ILK, IMPDH2, INAFM1, INO80E, INPP1, INPP5F, INSIG1, IQGAP2, IRF1, IRF7, IRF8, ISG15, ISG20, ITGA1, ITGAE, ITGAX, ITGB1BP1, ITGB2, ITGB3BP, ITM2A, ITM2C, JAG1, JPT1, JUN, KDM2A, KDM6B, KEAP1, KIF11, KIF14, KIF15, KIF20B, KIF22, KIF23, KIF2C, KIF4A, KIFC1, KIR2DL4, KLRB1, KLRC1, KLRC3, KLRD1, KNL1, KNTC1, KPNA2, KPNB1, KRT81, KRT86, LAG3, LAGE3, LAMTOR2, LAPTM5, LAT2, LAYN, LBH, LBR, LCP1, LDHB, LDLR, LDLRAD4, LEPROTL1, LGALS1, LGALS3, LIG1, LITAF, LMF2, LMNA, LMNB1, LMNB2, LPCAT4, LRR1, LRRC45, LRRC59, LSM2, LSM3, LSM4, LSM5, LSM6, LSM7, LSM8, LSP1, LSR, LTA4H, LTB, LUC7L2, LY6E, LYN, LYST, MACROH2A1, MAD2L1, MAD2L2, MAFF, MAGOHB, MALT1, MAST4, MASTL, MATK, MBNL2, MCM10, MCM2, MCM3, MCM4, MCM5, MCM6, MCM7, MCM8, MCUR1, MDH1, MEA1, MELK, METTL26, MFGE8, MGAT4A, MICB, MID1IP1, MIF, MIS18A, MIS18BP1, MKI67, MND1, MOXD1, MPC2, MPHOSPH9, MRPL10, MRPL11, MRPL13, MRPL18, MRPL34, MRPL37, MRPL51, MRPL52, MRPL57, MRPS11, MRPS16, MRPS26, MRPS34, MRPS6, MSH2, MSH6, MSN, MT-ND6, MT1X, MT2A, MTFP1, MTHFD1, MTHFD2, MX1, MXD3, MYADM, MYBL2, MYC, MYCBP, MYH9, MYL6B, MYLIP, MZT1, MZT2A, MZT2B, NAA38, NAA50, NABP2, NACA, NAMPT, NAP1L1, NASP, NCAPD2, NCAPD3, NCAPG, NCAPG2, NCAPH, NCAPH2, NCF4, NCOA7, NCOR2, NCR2, NCR3, NDC80, NDE1, NDFIP2, NDUFA12, NDUFA2, NDUFA6, NDUFAB1, NDUFB10, NDUFB11, NDUFB2, NDUFB3, NDUFB6, NDUFS6, NDUFS8, NDUFV1, NEDD9, NELFE, NEU1, NFATC2IP, NFE2L2, NFKB1, NFKBIE, NFKBIZ, NHP2, NKG7, NME1, NME2, NONO, NOP53, NOP56, NPM1, NR4A1, NR4A2, NR4A3, NRM, NSD2, NSMCE1, NUCB1, NUCB2, NUCKS1, NUDC, NUDCD2, NUDT1, NUDT21, NUDT4, NUDT8, NUF2, NUP50, NUSAP1, NUTF2, OASL, OAZ1, ODC1, ORC6, OSM, OTULIN, P4HB, PA2G4, PABPC1, PAFAH1B3, PAICS, PAQR4, PARK7, PARP1, PARP8, PAXX, PBXIP1, PCBP2, PCID2, PCLAF, PCMT1, PCNA, PCNT, PDAP1, PDCD4, PDCD5, PDE4B, PDE4D, PDE7A, PDIA6, PDLIM7, PECAM1, PFKFB3, PFKL, PFN1, PGAM1, PGD, PGLS, PHF19, PHF5A, PHLDA1, PHYKPL, PIK3IP1, PIK3R1, PIM1, PIM3, PIN1, PITPNC1, PKM, PKMYT1, PLAAT3, PLAAT4, PLAC8, PLEKHF1, PLEKHJ1, PLK1, PLK2, PLP2, PLPP1, PMAIP1, PMM1, PMVK, PNKD, PNRC1, POC1A, POLA2, POLD1, POLD2, POLD3, POLE, POLE3, POLE4, POLQ, POLR1H, POLR2E, POLR2H, POLR2J, POLR3K, POP7, PPDPF, PPIA, PPIF, PPIG, PPIH, PPM1G, PPP1CA, PPP1R15A, PPP1R16B, PPP1R18, PPP1R2, PPP2R5C, PPP4C, PPP5C, PRC1, PRDM1, PRDM11, PRDX1, PRDX2, PRDX3, PRELID1, PREX1, PRF1, PRIM1, PRIM2, PRKDC, PRKX, PRMT9, PRPF6, PRPS2, PRPSAP1, PRR13, PRR7, PRRG4, PSIP1, PSMA1, PSMA2, PSMA4, PSMA6, PSMB2, PSMB3, PSMB8, PSMB9, PSMC3, PSMD1, PSMD14, PSME2, PSMG1, PSMG2, PTBP1, PTMA, PTMS, PTPN18, PTPN22, PTPN7, PTPRC, PTPRCAP, PTTG1, RAB8A, RAB8B, RAB9A, RAC1, RAC2, RACGAP1, RACK1, RAD1, RAD18, RAD21, RAD23A, RAD51, RAD51AP1, RAD51C, RALY, RAMP1, RAN, RANBP1, RANBP2, RBBP4, RBBP7, RBBP8, RBM17, RBX1, RCC2, RDX, RECQL, REEP4, REL, RFC1, RFC2, RFC3, RFC4, RFC5, RFWD3, RGCC, RGS1, RGS11, RGS16, RGS2, RHEB, RHEBL1, RHOA, RHOB, RHOC, RHOH, RNASEH2A, RNASEH2B, RNASEH2C, RNF130, RNF149, RNF167, RNF19A, RNF213, RNPS1, ROMO1, RORA, RPA1, RPA2, RPA3, RPL10, RPL10A, RPL11, RPL12, RPL13, RPL13A, RPL14, RPL15, RPL17, RPL18, RPL18A, RPL19, RPL21, RPL22, RPL22L1, RPL23, RPL24, RPL26, RPL27, RPL28, RPL29, RPL3, RPL30, RPL31, RPL32, RPL34, RPL35, RPL35A, RPL36, RPL37, RPL37A, RPL39, RPL39L, RPL4, RPL5, RPL6, RPL7, RPL7A, RPL8, RPL9, RPLP0, RPS10, RPS12, RPS13, RPS14, RPS15A, RPS16, RPS18, RPS2, RPS21, RPS23, RPS24, RPS25, RPS27A, RPS27L, RPS28, RPS3, RPS3A, RPS4X, RPS4Y1, RPS5, RPS6, RPS7, RPS8, RPS9, RPSA, RRM1, RRM2, RTN3, RUSC1, RUVBL2, S100A10, S100A11, S100A13, S100A6, SAC3D1, SACK1D, SAE1, SAMD9L, SAMSN1, SARNP, SASS6, SAT1, SATB1, SCCPDH, SDCBP, SDF2L1, SELENOH, SELENOS, SELENOW, SELL, SELPLG, SERBP1, SERPINB1, SERPINE2, SERPINH1, SERTAD2, SESN1, SET, SF3A2, SF3B2, SGO1, SGO2, SH2D1A, SH2D2A, SH3BP1, SHCBP1, SHMT1, SHMT2, SIRAL2, SIRPG, SIVA1, SKA1, SKA2, SKIL, SKP1, SLA, SLA2, SLAMF7, SLBP, SLC20A1, SLC25A1, SLC25A11, SLC25A39, SLC25A5, SLC29A1, SLC43A3, SLC5A3, SLC7A5, SLC7A6, SLFN13, SMAP2, SMARCA4, SMARCB1, SMC1A, SMC2, SMC3, SMC4, SMC6, SMDT1, SMIM3, SMS, SNAP23, SNAP29, SNRNP25, SNRNP40, SNRPA, SNRPA1, SNRPB, SNRPC, SNRPD1, SNRPD3, SNRPE, SNRPF, SNRPG, SNX10, SNX3, SNX5, SOD1, SORL1, SOX4, SPAG5, SPATS2L, SPC25, SPDL1, SQLE, SRGN, SRP14, SRP9, SRPK1, SRRT, SRSF10, SRSF3, SRSF4, SSBP2, SSNA1, SSRP1, ST13, ST3GAL1, STARD3NL, STIL, STIP1, STK17A, STK17B, STK4, STMN1, STOM, STOML2, SUB1, SUMO2, SUMO3, SUPT16H, SURF4, SUZ12, SVIP, SYNE2, SYNGR1, SYNGR2, SYTL2, SYTL3, TACC3, TAF15, TAF6, TAF7, TAGLN2, TALDO1, TANK, TBX21, TCERG1, TCF19, TCF7, TCP1, TEDC1, TENT5A, TENT5C, TESC, TEX30, TFDP1, TGFB1, TGIF1, THEM4, THOC3, THRAP3, TIAM1, TIFA, TIGIT, TIMELESS, TIMM10, TIMP1, TIPARP, TK1, TMEM106C, TMEM107, TMEM109, TMEM123, TMEM14A, TMEM14B, TMEM14C, TMEM160, TMEM18, TMEM258, TMEM97, TMIGD2, TMPO, TMSB4X, TMUB1, TMX1, TNFAIP3, TNFRSF18, TNFRSF1B, TNFRSF4, TNFSF10, TNFSF11, TNFSF13B, TNFSF14, TNFSF4, TOB1, TOMM5, TOP2A, TOPBP1, TOX2, TP53I13, TPGS2, TPI1, TPM3, TPM4, TPR, TPRKB, TPST2, TPT1, TPX2, TRA2B, TRAF3IP3, TRAF4, TRIB2, TRIM22, TRIP13, TROAP, TSC22D3, TSPAN14, TTC39C, TTF1, TTF2, TUBA1B, TUBA1C, TUBA4A, TUBB, TUBB4B, TUBG1, TUBGCP3, TXN, TXNDC17, TXNIP, TYMP, TYMS, UBA2, UBALD2, UBB, UBC, UBE2C, UBE2E3, UBE2F, UBE2I, UBE2L6, UBE2S, UBE2T, UBR7, UCP2, UFD1, UHRF1, UNG, UPF3B, UPP1, UQCC2, UQCR10, UQCRC1, UQCRQ, USP1, USP39, VBP1, VDAC1, VDAC3, VIM, VPS29, VPS37B, VRK1, VSIR, WDHD1, WDR1, WDR54, WDR76, WIPF1, WIPF3, XAF1, XBP1, XCL1, XCL2, XPO1, XRCC1, XRCC5, XRCC6, YBX1, YEATS4, YES1, YPEL5, YWHAG, YWHAH, YWHAQ, ZBTB16, ZC3H12A, ZDHHC12, ZEB2, ZFAND2A, ZFP36, ZFP36L1, ZFP36L2, ZNF600, ZNF683, ZWILCH, ZWINT
Column: 13293_2024_598_MOESM9_ESM.xlsx-S13_NK_celltype_marker_gene-Unnamed_0

Paper: PMC10941500 (part 4 of 5)
